Source: Rummagene, which extracts columns of genes from supplementary tables. Genes are given as human symbols even where the study used another organism, and not in the table's order.

Genes (6): CGA SLC5A5 TG TPO TRH TSHR
Column: DataSheet_1.docx-1-Protein
Caption: method using Rpl19 mRNA expression as the internal control. Primer sequences are described in **Supplementary Table 1**  Click here for additional data file

Paper: PMC9880230
